Gene lists read by software from the paper's tables and supplementary files (Rummagene). Names were converted to human gene symbols, whatever the organism studied; row order is not kept.

Genes (20): RNF216 MARCHF11 RNF180 MARCHF9 FBXO3 SOCS5 FANCL MARCHF8 MARCHF1 MIB1 TRIM2 KLHL3 SMURF2 MARCHF4 UBE3C RNF43 STUB1 SYVN1 PDLIM2 SKP2
Column: v1.xml-Table_2-Gene_Name; v1.xml-Table_2-Gene_ID

Paper: PMC13520631
